Gene lists read by software from the paper's tables and supplementary files (Rummagene). Names were converted to human gene symbols, whatever the organism studied; row order is not kept.

Genes (7): IL6, CD86, IL10, CD163, PECAM1, VEGFA, MRC1
Column: 12951_2026_5014_MOESM1_ESM.docx-0-Gene

Paper: PMC13587498
